Source: Rummagene, which extracts columns of genes from supplementary tables. Genes are given as human symbols even where the study used another organism, and not in the table's order.

Genes (10): PPARD, GBA1, NR1I2, MMP2, CRABP2, GSR, NFKB1, MC4R, RELA, MMP9
Column: fnut-09-950130.nxml--Gene_symbol
Caption: (NR1I2), PPARD, RELA, and cellular retinoic acid binding protein 2 (CRABP2) (Figure 1A and **Table 1**)  Core targets of fucoidan against perfluorooctanoic acid (PFOA)-associated obesity via targeting endoplasmic reticulum stressGBAGSRMC4RMMP2MMP9NFKB1NR1I2PPARDRELACRABP2

Paper: PMC9413161
